Paper: PMC5662923
Gene lists read by software from the paper's tables and supplementary files (Rummagene). Names were converted to human gene symbols, whatever the organism studied; row order is not kept.

Column: bsr-37-bsr20171111.nxml--Target_genes_of_miRNAs
Caption: had 110, 80, and 76 potential candidate genes, respectively. miR-572 had only six candidates (**Table 4**)  Prediction of target genes for miR-572, miR-211, miR-520-3p, and miR-148aCDK5R1NRP1CUL5WNT10BTGFASSR1PPP1R12AITGA5INHBBGADD45AESRRGS1PR1ACVR1ITGA11GPATCH8MITFBTAF1PLAAARPP-19NFAT5SLC2A1ITSN2MTF1ATP6AP2DMXL1ABCA1MAFBNOGWNT1GTF2H1PDIA3GPM6AB4GALT5SFRS11ABCB7ESR1
Genes (6): BRI3BP CDC42SE2 CIB2 COG3 KIAA0930 ONECUT1

Column: bsr-37-bsr20171111.nxml--Unnamed_1
Genes (40): ABRAXAS2 ANKRD13A AP2A2 AUP1 CCNJ CORO1C DYRK1A EDEM1 ELOVL6 EVA1C EVC2 FAM117B FHIP1B FJX1 JPH3 KDM2A KMT5A MMGT1 MYO10 NCOA7 NDRG3 NRBF2 PHF13 PID1 PRDM2 RAB10 RAB22A RAP2C REEP1 RHOBTB3 RSPO3 RTKN2 SEC24D SERP1 SF3B1 SGIP1 SLC37A3 SPRYD7 TP53INP1 ZFP91

Column: bsr-37-bsr20171111.nxml--Unnamed_2
Genes (39): AKAP1 ALPL AP3M1 ARCN1 ARHGAP29 ATF2 ATP2B1 BCL2 CCNT2 CELSR3 CPD DLG5 DVL3 EFNB3 ELAVL3 EPHA7 EPHB6 ESRRG FARP1 FBN2 GRM1 IGF2R ITPR1 KHDRBS3 KLF12 M6PR MLLT3 NR3C1 PLAG1 RPS6KA5 SERINC3 SHC1 SLC16A6 SOCS6 SOX4 TAF5 TCF12 WEE1 ZNF282

Column: bsr-37-bsr20171111.nxml--Unnamed_3
Genes (40): AEBP2 ASF1B C2CD2 CAMTA1 CREBRF CYP26B1 DERL2 DMTF1 ECT2 FRMD4A KDM1B KLHL28 LUC7L2 MIER3 MNT MPC1 MTERF4 MTMR3 NAPEPLD NCOA7 NHSL3 PAK5 PLEKHA3 RAB22A RGL1 RGMA RSBN1 SLITRK3 SNRK TBC1D8B TRAPPC14 TSHZ3 UBE2Q2 UBE2R2 UBR3 YOD1 ZBTB41 ZDHHC17 ZFYVE26 ZNF800

Column: bsr-37-bsr20171111.nxml--Unnamed_4
Genes (40): ARID4A BRMS1L CDCA7 CELF2 CFL2 CREB5 EDNRB ESR1 FBXO11 FGD5 FOXL2 GLIS3 IKZF2 INTS6 ITGB8 KAT2B LHX6 NEUROD6 NR2C2 OLFM3 PAPOLA PARP8 PLAG1 PPP3R1 PRRG1 RBBP7 SAR1B SLC22A23 SYDE1 TFAP4 TLCD3A TNKS2 TWF1 UBE2B UBE2W UNK VLDLR YPEL2 ZNF2 ZNF436

Column: bsr-37-bsr20171111.nxml--Unnamed_5
Genes (30): ASF1A ATAD2 BAMBI DNAJA2 DUSP2 ELAVL2 HNRNPH3 IGF2BP1 KREMEN1 LATS2 LRP2 MKRN1 MTF1 NFIB NR4A3 PBX3 PRRX1 RAB11A RABGAP1 RNF6 RPS6KA3 SENP1 SSX2IP ST8SIA2 TARDBP TOX TRPS1 VSX1 WDR37 ZMYND11

Column: bsr-37-bsr20171111.nxml--Unnamed_6
Genes (39): AGO1 ARL8B ARRDC3 BTBD3 CABP7 CAND1 CFL2 CHD7 CNTN4 E2F7 ERRFI1 HOXC8 INO80 JPH3 MED12L MNT MOSPD1 NPTN OSBPL11 OTUD4 OTX2 PHF3 PWWP3B RAB34 RELCH RNF38 SESTD1 SLC24A3 ST8SIA3 SULF1 SYNJ1 TGIF2 TMED7 TMEM9B TRAK2 USP33 USP48 XPO4 ZDHHC17

Column: bsr-37-bsr20171111.nxml--Unnamed_7
Genes (36): ABCA1 ABCB7 ACVR1 ARPP19 ATP6AP2 B4GALT5 BTAF1 CDK5R1 CUL5 DMXL1 ESR1 ESRRG GADD45A GPATCH8 GPM6A GTF2H1 INHBB ITGA11 ITGA5 ITSN2 MAFB MITF MTF1 NFAT5 NOG NRP1 PDIA3 PLAA PPP1R12A S1PR1 SLC2A1 SRSF11 SSR1 TGFA WNT1 WNT10B
